Paper: PMC7576210 (part 4 of 4)
Gene lists read by software from the paper's tables and supplementary files (Rummagene). Names were converted to human gene symbols, whatever the organism studied; row order is not kept.

Column: 41598_2020_73706_MOESM4_ESM.xlsx-Common_Upregulated-Target
Caption: hibernating and post-arousal individuals7 was used to assess the expression of DEmiR targets (Table **S3**)  Supplementary Table S3
Genes (866): A2M AANAT ABCA1 ABCC5 ABHD17B ACAP3 ACO1 ACOT2 ACOX1 ACR ACSL6 ACTN4 ACTR2 ADAD2 ADAMTS5 ADAMTS8 ADCY3 ADCYAP1 ADSS1 AFDN AFF4 AGAP2 AGO3 AGO4 AGPAT2 AGPAT3 AJAP1 AK2 AKT1S1 ALDH4A1 ALG11 ALKBH2 ALKBH4 ALYREF AMN1 ANGPTL4 ANKRA2 ANKRD11 ANKRD13B ANKRD39 ANKRD49 ANKS4B ANO4 ANO6 ANO7 ANXA11 ANXA4 AP1G1 AP1M1 AP3M1 AP3S1 AP4B1 APC2 APEH AREL1 ARFGEF1 ARHGAP23 ARHGAP29 ARHGAP42 ARHGAP44 ARID1A ARMC2 ARRB1 ARRDC4 ARSG ARV1 ASH1L ASPHD2 ASXL1 ATAD2B ATG16L1 ATP1B2 ATXN1 B3GAT1 B4GALNT1 B9D1 BAIAP2 BAK1 BAZ1B BAZ2A BBS1 BBX BCAT1 BCL2L13 BCLAF1 BDH1 BECN1 BHLHE40 BICD2 BICRA BLOC1S5 BMPR1A BNC2 BNIP2 BNIP3L BPHL BPNT2 BRAP BSG BTBD19 BTBD2 BTBD7 C1QL2 CABIN1 CACNA1C CACNB1 CACNG3 CACNG7 CALML4 CAMK2A CAMK2D CAPN2 CARMIL2 CASKIN1 CASQ1 CASZ1 CBL CBX7 CCBE1 CCDC12 CCDC42 CD200 CD300C CD81 CDC34 CDH12 CDH24 CDK11B CDK16 CDK18 CDK5R1 CDK5RAP2 CDR2 CDV3 CEL CELF3 CEP135 CEP350 CEP72 CERK CERS1 CETN3 CGN CHST13 CHST3 CHURC1 CIBAR1 CLCF1 CLCN4 CLCN5 CLCN6 CLEC2B CLEC7A CLIC4 CLN5 CLPB CMIP CNN1 CNPY3 CNTF COMP COQ6 CORO6 CPEB1 CPLX2 CPNE1 CPSF4 CPSF6 CREBRF CREG1 CRELD1 CRKL CRLF3 CRTC1 CRY2 CSMD2 CSNK1E CSNK1G2 CSRNP3 CTDSPL2 CTHRC1 CTSF CYP20A1 CYP26B1 CYSLTR1 DAB2IP DACT1 DAGLA DBX2 DDI2 DDIT3 DDX51 DDX60 DELE1 DENND10 DENND1A DENND4C DENND5B DERL3 DESI1 DET1 DGKE DHCR24 DHRS13 DHRS3 DHX37 DIPK1C DLC1 DLG4 DMAC2 DMPK DMTF1 DMWD DNAAF2 DNAJC15 DR1 DTL DTNA DTNBP1 DTX4 DUSP16 E2F4 EFCAB5 EFR3A EGFR EIF4E2 EIF4ENIF1 ELFN2 ELMO2 ELOVL5 EMID1 ENDOV ENG EP300 EPB41 EPHB6 EPN2 EPN3 ERMP1 ERRFI1 ETF1 ETFBKMT ETV7 FADS1 FAM13C FAM180B FAM3A FARP1 FASTK FBLIM1 FBLN2 FBXL3 FEM1C FFAR3 FGFR4 FLCN FLNB FN3K FNBP1 FNBP1L FNDC4 FOLH1 FPGS FSCN1 FUNDC2 GABPB2 GALNS GALR1 GANAB GAREM1 GBP2 GCC1 GCLC GCNT7 GDA GET1 GET3 GFER GFPT2 GGN GIGYF1 GIT2 GJB1 GLCCI1 GOLIM4 GPD1 GPD1L GPER1 GPR12 GPR137 GPR156 GPR157 GPR158 GPR19 GRAMD2B GRAMD4 GRIN1 GRK2 GRPEL1 GRPEL2 GTF3C4 GTPBP1 GTSF1 HACL2 HCFC2 HDAC11 HDAC5 HDHD5 HDLBP HEY2 HGH1 HLA-B HLA-DPA1 HNRNPA0 HNRNPA3 HNRNPC HOOK1 HOXB5 HOXC6 HPCAL4 HPGD HRAS HSP90AA1 HTR2C HUWE1 HYDIN IDH3B IGSF11 IKZF1 IL31RA IL6ST IMPA2 IMPACT INSRR IPO11 IQSEC1 IRAG2 IRAK1 ISCA2 ISLR2 ISM2 ITCH ITGA1 ITGA6 ITGA7 ITGB8 ITPKB JAG1 JUP KCNE4 KCNG1 KCNJ5 KCNK1 KCNQ3 KCNU1 KDM2A KDM8 KIAA0319L KIAA1671 KIF2C KLC1 KLHDC8A KLHDC8B KLHL21 KLHL28 KMT2A KRAS KRR1 L3MBTL1 LARP1B LETM2 LHX6 LIAS LINGO3 LMAN2L LMLN LMTK1 LRP3 LRPAP1 LRRC46 LRRC58 LRRC75A LRRC8D LRRC9 LRRFIP2 LRRK2 LSM14B LY86 LYPD6B LYPLA2 MAGI1 MAML1 MAMLD1 MANBA MAP2K3 MAP2K7 MAP3K1 MAP4K2 MAP6 MAPDA MAPKBP1 MARCHF7 MARVELD2 MAZ MBD6 MBLAC1 MBNL3 MBOAT7 MCOLN2 MEF2C MEGF6 MEIS1 MEPCE METAP1 MEX3A MFAP3 MFAP3L MFSD6 MGAT5 MICAL1 MICAL2 MICU3 MIDN MINAR1 MLH1 MLLT1 MMP14 MMP15 MMRN2 MOB1B MOB4 MOCS2 MOGS MOK MORN5 MPND MPRIP MPZL1 MR1 MRE11 MRPL19 MRTFB MSMO1 MTCL1 MTCL2 MTFR1L MTMR3 MTMR4 MXRA5 MYNN MYO6 MYOZ1 N4BP2 NAA40 NABP1 NALF2 NANS NAV1 NCAN NCAPD2 NCKIPSD NCOA6 NDEL1 NEK5 NELFA NEXMIF NFIC NFKB1 NGFR NHERF1 NHSL3 NLK NMRAL1 NOA1 NOVA2 NR1H3 NR4A2 NR4A3 NR5A1 NRBP2 NSD1 NSF NSUN2 NT5DC2 NTAQ1 NTRK1 NUP153 NUS1 NXN OCRL OGFRL1 OLFM1 OSBPL11 OSBPL6 OSCP1 PAK1 PAN3 PAQR4 PARL PBLD PCGF2 PCK2 PCMTD2 PCYT1B PDE4DIP PDE7B PDGFB PDK2 PDZD8 PFKP PGLYRP3 PGRMC1 PHACTR4 PHF6 PHKA2 PHKG1 PHLDA3 PHYHIPL PIEZO2 PIF1 PIK3R1 PIK3R2 PIK3R3 PITPNB PIWIL2 PKP2 PKP4 PLA2G12B PLAGL2 PLD2 PLEC PLEKHA1 PLPP2 PLS3 PLSCR5 PLXDC1 PLXNA1 PM20D1 PMM2 PNP PNPLA8 POMGNT1 POU6F2 PPARA PPARGC1B PPAT PPFIA3 PPFIA4 PPIL6 PPM1G PPM1H PPP1R37 PPP1R3D PPP1R3F PPP2R2C PPP6R1 PPT1 PRADC1 PRC1 PRCP PRKAG1 PRKCB PRKG1 PROKR1 PRP4K PRPH PRR11 PSAP PSAT1 PSD3 PSEN1 PSMB4 PSMF1 PTBP3 PTK7 PTPN6 PTPRB PTPRE PTPRO PTX4 QKI QPCTL QRICH1 QSOX1 RAB22A RAB33B RAB39B RAC2 RACGAP1 RAMP2 RANBP3 RAP1GAP RAP1GAP2 RAP2C RAPGEF3 RAPGEFL1 RAPSN RARS1 RASL11A RASSF1 RBM23 RBM3 RBPJ RCN1 RELL1 RELN RERG REV3L RFTN1 RFX3 RGMB RGS16 RGS7 RHO RHOBTB2 RHOQ RHPN1 RING1 RIPK2 RMND5B RNF121 RNF125 RNF144B RNF169 RNF185 RNF19A RNF44 ROCK1 RP2 RPN2 RPS6KB1 RPUSD1 RUFY2 RUNDC3A SAFB2 SALL1 SALL2 SAMD4B SAMD8 SAMHD1 SCAF1 SCAI SCN8A SCNN1B SCYL2 SEC14L2 SEC24C SEPSECS SETD3 SEZ6 SFN SFPQ SFXN3 SGCB SGSM1 SH2B3 SH3YL1 SHANK1 SHE SHISA6 SHISA7 SHISAL2A SHMT1 SIK3 SIRAL1 SIRT1 SIX1 SKIL SKP1 SLC11A2 SLC16A7 SLC17A6 SLC18A2 SLC23A2 SLC25A19 SLC25A44 SLC27A4 SLC2A10 SLC30A1 SLC30A2 SLC30A3 SLC35D1 SLC38A1 SLC38A5 SLC39A13 SLC45A3 SLC4A2 SLC4A4 SLC5A7 SLC60A2 SLC6A17 SLC6A8 SLC7A1 SLC7A10 SLC7A6 SLC7A6OS SLC8A2 SLIRP SLITRK5 SMARCB1 SMPD2 SNAP25 SNAP47 SNX12 SNX31 SORL1 SP1 SPAG5 SPAG6 SPATA13 SPINK2 SPIRE1 SPMIP8 SPNS2 SPON1 SPTB SRCIN1 SRI SRRM3 SRSF12 SSBP3 ST3GAL5 STAC STAG1 STAG2 STK24 STK32A STON2 STRN STXBP5 SUOX SYPL1 TACC1 TADA1 TAF4 TAFA1 TARDBP TARS2 TATDN1 TATDN2 TAX1BP1 TBC1D16 TBC1D31 TBC1D8B TBCEL TCF7 TCP11 TESC TEX15 THSD4 THUMPD1 TIMM17B TJAP1 TLCD4 TMEM106B TMEM120B TMEM135 TMEM145 TMEM151B TMEM183A TMEM244 TMEM255A TMEM33 TMEM38B TMEM63B TMEM63C TMEM94 TMOD2 TMPRSS12 TMT1A TMX1 TMX4 TNS2 TNXB TOR1AIP1 TOR1AIP2 TP53I11 TPT1 TRA2A TRHDE TRIM47 TRIM7 TRIP10 TRNT1 TRPC3 TRPM3 TSPAN12 TSR1 TTBK1 TTC17 TTC22 TTLL11 TUBB2B TUBE1 TXLNB TXNDC11 TYW1 U2AF2 UAP1 UBE2K UBE2M UBE2R2 UBN2 UBR4 ULK2 UNC13A UNC13C USF2 USO1 USP16 USP30 VAPA VEZF1 VIPR1 VPS13C WASF2 WASF3 WBP1 WDR24 WDR26 WDR43 WDR87 WIPF1 WIPI1 WNK4 WTIP WWC2 XDH XKR7 XRCC1 YIPF3 YPEL4 ZBTB16 ZBTB39 ZBTB45 ZC3H4 ZFP91 ZFTRAF1 ZFYVE26 ZGPAT ZIC5 ZKSCAN7 ZMAT3 ZMYND10 ZNF148 ZNF180 ZNF197 ZNF217 ZNF268 ZNF384 ZNF397 ZNF420 ZNF462 ZNF470 ZNF569 ZNF576 ZNF598 ZNF618 ZNF704 ZNF79 ZNF836 ZNFX1 ZSCAN12 ZSCAN2 ZXDC ZZEF1

Column: 41598_2020_73706_MOESM4_ESM.xlsx-Common_Downregulated-Target
Caption: hibernating and post-arousal individuals7 was used to assess the expression of DEmiR targets (Table **S3**)  Supplementary Table S3
Genes (2475): A4GALT AAAS AANAT AASS ABCA1 ABCA2 ABCA5 ABCB6 ABCB9 ABCC3 ABCD1 ABHD14B ABHD8 ABI2 ABL1 ABL2 ABT1 ABTB1 ACACA ACACB ACAD8 ACAD9 ACAP3 ACBD7 ACLY ACO1 ACOT2 ACOT8 ACOX2 ACP5 ACR ACRBP ACSL6 ACTL6B ACTN4 ACTR2 ACVR1B ADAM9 ADAMTS12 ADAMTS15 ADAMTS16 ADAMTS17 ADAMTSL3 ADAMTSL4 ADAP1 ADCK1 ADCY7 ADCYAP1 ADD1 ADD2 ADD3 ADGRB1 ADGRB2 ADGRG1 ADGRL1 ADIPOR1 ADPGK ADPRH ADPRS ADRB3 ADRM1 ADSS1 AEBP2 AFAP1 AFF1 AFF2 AFF4 AFG2B AGAP2 AGAP3 AGFG1 AGFG2 AGO1 AGO3 AGPAT2 AGPAT3 AHR AIFM2 AIFM3 AJAP1 AK1 AK2 AKAP13 AKAP4 AKR7A2 ALAD ALG3 ALG6 ALG9 ALKBH5 ALOXE3 AMFR AMN1 AMOTL1 AMTN AMY1A ANAPC4 ANGEL1 ANGPTL2 ANK1 ANKDD1B ANKFN1 ANKIB1 ANKLE2 ANKRD11 ANKRD40 ANKRD49 ANKRD9 ANKS3 ANKS4B ANO9 AP1G1 AP1M1 AP2B1 AP2M1 AP3S1 AP4E1 API5 APOL5 AQP11 AQP7 ARCN1 ARF1 ARF3 ARFGAP2 ARFGEF3 ARFRP1 ARHGAP21 ARHGAP23 ARHGAP32 ARHGAP4 ARHGAP45 ARHGAP9 ARHGEF1 ARHGEF10 ARHGEF10L ARHGEF11 ARHGEF17 ARHGEF18 ARHGEF25 ARHGEF26 ARHGEF37 ARID3A ARID4A ARL10 ARL2BP ARL5C ARPP19 ARRDC2 ARSA ARSD ARSG ARSK ARVCF ASAH1 ASAP2 ASB8 ASCC3 ASIC1 ASPA ASPG ASRGL1 ASXL1 ATAD1 ATF7IP ATF7IP2 ATG13 ATOSB ATP11B ATP13A3 ATP1B2 ATP1B3 ATP2A1 ATP2A2 ATP5PB ATP5PO ATP6AP2 ATP6V1G2 ATP7A ATP8B1 ATPAF1 ATXN1 ATXN7 ATXN7L3 AZI2 B3GALNT2 B3GALT1 B3GALT5 B3GAT1 B4GALT3 B4GALT5 BACE1 BAHCC1 BAK1 BAX BBX BCAT1 BCAT2 BCKDHA BCL7B BCL7C BCL9 BCLAF1 BCO1 BCR BCS1L BEND3 BEND4 BHLHE41 BICD2 BICDL1 BIN1 BIN2 BLOC1S5 BLVRA BMP15 BMP2K BMPR1A BNC1 BNC2 BNIP2 BNIP3 BNIPL BOD1L1 BOP1 BORCS8-MEF2B BRAP BRAT1 BRD1 BRD2 BRPF1 BRPF3 BRSK1 BRWD3 BSG BSN BTBD17 BTBD19 BTBD2 BTBD3 BTC BTN1A1 BUB3 BUD13 BZW1 C1GALT1 C1QBP C1QTNF1 C1R C2CD2L C3 CA11 CA3 CA4 CA6 CABYR CACNA1B CACNA1C CACNB3 CACNG3 CACNG7 CACNG8 CADM1 CADM2 CALCOCO1 CALR CALU CAMK1G CAMK2A CAMK2B CAMK2G CAMK4 CAMSAP2 CAMSAP3 CAND2 CANT1 CANX CAPN6 CAPRIN2 CARNS1 CARS1 CASD1 CASKIN1 CASP9 CASQ1 CASTOR1 CASTOR2 CAV2 CAVIN4 CBLN1 CBR4 CBX1 CBX7 CBY1 CC2D1B CCBE1 CCDC134 CCDC138 CCDC157 CCDC166 CCDC191 CCDC22 CCDC60 CCDC71 CCDC9 CCDC93 CCKBR CCM2 CCN6 CCNC CCNT1 CCNY CCT8 CD276 CD2BP2 CD55 CD72 CD80 CDC25B CDC37L1 CDC40 CDC6 CDC7 CDCA7 CDCA7L CDCA8 CDCP1 CDH8 CDIPT CDK16 CDK18 CDK19 CDK5R1 CDK5RAP1 CDKN1A CDKN1B CDR2L CEACAM19 CEACAM21 CEBPG CELF1 CELF3 CELF5 CELF6 CEMIP CENPA CENPL CEP164 CEP41 CEP43 CERS1 CERS2 CETN2 CETN3 CFAP263 CFAP36 CFAP52 CFD CFDP1 CGNL1 CHAF1A CHAT CHCHD4 CHD2 CHD4 CHD5 CHD8 CHERP CHKB CHST10 CHST6 CIDEC CILP CIMIP2A CIRBP CISH CLCF1 CLCN2 CLCN4 CLCN6 CLCN7 CLCNKB CLDN12 CLEC11A CLEC12B CLEC2B CLIC2 CLIC4 CLK2 CLOCK CLPTM1L CLSTN1 CLSTN3 CLTB CLTRN CMC4 CMIP CMKLR1 CMTM3 CMTR1 CNGA4 CNN1 CNN2 CNNM4 CNOT1 CNOT12 CNOT2 CNOT3 CNOT8 CNP CNPY1 CNTF CNTN1 CNTN4 CNTN5 CNTNAP1 COA7 COBL COG6 COG7 COL11A1 COL19A1 COL24A1 COL4A1 COL4A4 COL4A6 COL6A6 COL7A1 COLEC12 COMP COMTD1 COPS7A COQ10A COQ6 CORO2A CORO2B COX18 COX5A CPD CPNE2 CPNE3 CPSF2 CPSF7 CPT1A CPT1C CRAMP1 CRBN CRCP CREB3L1 CREB3L2 CRISPLD2 CRK CRKL CRLS1 CROCC CRTC1 CRTC2 CRYBG3 CSDC2 CSF1 CSF1R CSGALNACT2 CSRNP1 CSRNP2 CSRNP3 CSRP1 CSTF3 CTAG2 CTBP2 CTDNEP1 CTDSPL CTDSPL2 CTH CTNNAL1 CTNND1 CTPS2 CTSF CTSV CTSZ CTU1 CUEDC1 CUL4A CUL4B CUL5 CUL7 CUX1 CWF19L2 CXXC1 CXXC5 CYB561 CYB5R3 CYP26B1 CYP26C1 CYP2A6 CYP2R1 CYRIA CYTIP DAAM1 DAB2 DAB2IP DALRD3 DAPK3 DAPL1 DARS2 DCDC2B DCHS1 DCK DCLRE1C DCP1B DCP2 DCUN1D3 DDI2 DDIT3 DDR1 DDX17 DDX18 DDX41 DDX51 DDX52 DDX6 DDX60 DENND1B DENND2A DENND2D DENND4C DENND5A DENND5B DENND6A DENR DET1 DFFA DFFB DGCR8 DGKA DGKE DGKI DGKQ DHCR24 DHH DHODH DHRS13 DHRS3 DHX30 DHX36 DHX37 DHX58 DICER1 DIP2C DIPK1A DIS3L2 DISP3 DKC1 DLAT DLC1 DLG4 DLGAP1 DLK2 DMAC2 DMPK DMWD DMXL1 DMXL2 DNAH11 DNAJC11 DNAJC15 DNAJC5 DNAJC5B DNAJC7 DNAL1 DNASE1L1 DNASE2 DOC2A DOCK5 DOK4 DOK7 DOLK DPH2 DPT DPYD DRAM2 DRAP1 DRC2 DRC3 DRC8 DRC9 DRD2 DRG2 DRGX DRP2 DSC1 DSEL DTNBP1 DUSP10 DUSP16 DUSP3 DUSP5 DVL2 DVL3 DYRK1A E4F1 EAF2 EBF3 ECE1 ECI1 EDA EDARADD EDN2 EDNRB EEF1AKMT3 EEIG1 EFCAB5 EFHC2 EFNB3 EGF EGFLAM EGR3 EHD3 EIF1 EIF2AK4 EIF2S1 EIF4E2 EIF4E3 EIF5AL1 ELAPOR2 ELAVL3 ELF3 ELFN2 ELMO2 ELMOD2 ELMOD3 ELOA ELOF1 ELOVL6 EMC2 EMID1 EMILIN1 EML1 EML2 EML6 EMP2 EMP3 ENC1 ENDOV ENG ENKUR ENOX1 ENPEP ENTPD3 EPB41L1 EPB41L3 EPB41L5 EPB42 EPC1 EPHA1 EPHA4 EPHB1 EPHB2 EPHB3 EPHB6 EPN1 EPS15L1 EPS8L2 ERAP1 ERBB2 ERCC1 ERCC8 ERGIC2 ERICH6 ERMP1 ERRFI1 ERV3-1 ESF1 ESRRA ETFBKMT ETNK2 ETV2 EVA1B EVI5L EVL EXOC8 EXT2 EXTL3 EZH1 F2 F5 FAABTP FAAH2 FABP5 FADS1 FAF2 FAM124B FAM131C FAM13A FAM13C FAM149A FAM161B FAM163B FAM168A FAM168B FAM169A FAM171A2 FAM174A FAM193A FAM199X FAM20B FAM3D FAM78A FAM81A FAM91A1 FAN1 FANCC FASTK FAT3 FBLN5 FBLN7 FBN2 FBXL16 FBXL7 FBXO10 FBXO45 FBXO6 FBXW2 FBXW7 FCN2 FEN1 FEV FGD1 FGD4 FGF21 FGL1 FHIP2B FHL3 FHOD3 FIBCD1 FIP1L1 FITM1 FKBP11 FKBP15 FKBP5 FKBP9 FKRP FLCN FMNL3 FMO2 FMR1 FN3K FNBP1 FNDC4 FNDC5 FNIP1 FOLH1 FOSL2 FOXP1 FOXRED1 FOXRED2 FPGS FRAS1 FREM1 FRMD1 FRMD6 FRRS1 FRRS1L FRY FRZB FSCN2 FSTL3 FTSJ1 FXR1 FYN FZD3 FZR1 G2E3 G3BP2 GAA GAB3 GABARAPL2 GABPA GABRA2 GABRG2 GABRG3 GAK GAL GALNS GALNT1 GALNT7 GALR1 GAPVD1 GARIN5A GAS7 GASK1B GAST GBA1 GBP1 GCA GCK GCN1 GDA GDAP1 GDF11 GDI1 GEMIN2 GEMIN5 GET1 GET3 GGH GGNBP2 GGPS1 GIGYF1 GIGYF2 GIT2 GJA4 GLG1 GLMN GLP1R GLRX GLS2 GLT1D1 GLT8D1 GLUD1 GMFB GMIP GMPPA GMPR GMPS GNAI1 GNAI2 GNAO1 GNB1L GNL3 GNL3L GOLGA3 GOLIM4 GOLT1B GOPC GOSR2 GPA33 GPATCH11 GPATCH4 GPATCH8 GPC4 GPCPD1 GPD1 GPD1L GPHA2 GPI GPN1 GPR12 GPR137C GPR153 GPR161 GPR173 GPR183 GPR19 GPR22 GPR85 GPRC5C GPS1 GPS2 GPT2 GRB2 GRID2IP GRIK1 GRIK3 GRIN1 GRIN2A GRIN2C GRIP2 GRK1 GRK2 GRK6 GRPEL1 GSAP GTF2H1 GTF3C4 GTPBP1 GTPBP10 GTPBP3 GTPBP4 GTSF1 GUCY1A1 GUCY1B1 GUCY2D GUSB GXYLT2 GYG1 H3-5 HACD3 HACD4 HADHA HADHB HAPLN1 HARBI1 HBEGF HCFC1 HCN1 HDAC11 HDAC5 HDX HEATR6 HEBP2 HECW1 HEY1 HGH1 HHEX HHIP HHIPL2 HIF3A HIP1 HIP1R HIPK1 HIPK2 HLA-B HLA-DPA1 HLA-DQB1 HLF HM13 HMBOX1 HMG20A HMGCS1 HNRNPA1 HNRNPA2B1 HNRNPD HOMER3 HORMAD2 HOXA7 HOXB4 HPCA HPCAL4 HPGD HRAS HSCB HSD11B1L HSD17B6 HSD17B8 HSD3B7 HSF4 HSP90AA1 HSPA14 HSPG2 HTR1B HTR1E HTR2C HUWE1 HVCN1 HYAL3 HYDIN ICMT ICOSLG ID3 IDE IDH3B IDI1 IER3 IFT20 IFT27 IFT54 IFT57 IGBP1 IGDCC4 IGFBP2 IGFBP5 IGSF11 IGSF3 IGSF8 IHH IKBKE IKBKG IKZF4 IL11RA IL17RC IL17REL IL1RN IL2RB IL31RA IL6ST IMPA2 IMPACT IMPDH1 IMPG1 INF2 INHA INHBC INO80 INO80B INO80D INPP5K INTS3 INTS6L INTU IPO13 IPO8 IPO9 IQCB1 IQCE IQCJ-SCHIP1 IQSEC1 IRAG2 IRAK1 IREB2 IRF2BP2 IRF4 IRF5 IRF9 ISG20L2 ISM2 IST1 ITCH ITGA2 ITGA2B ITGA3 ITPKC ITPRID1 ITPRID2 ITPRIP ITPRIPL1 ITSN1 IVNS1ABP JADE1 JAKMIP2 JMJD4 JMJD8 JPH2 JUP KAT8 KATNA1 KATNIP KAZN KBTBD4 KCNA1 KCNA3 KCNA4 KCNAB3 KCND1 KCND2 KCNH3 KCNIP3 KCNJ15 KCNK1 KCNK6 KCNQ3 KCNQ4 KCTD10 KCTD2 KCTD9 KDELR3 KDM1A KDM2B KDM4B KIAA1549 KIAA2013 KIF13B KIF15 KIF17 KIF19 KIF1B KIF1C KIF21A KIF21B KIF2C KIF3C KIF5A KIF5C KIRREL3 KIT KLF6 KLF8 KLHL11 KLHL14 KLHL20 KLHL21 KLHL25 KLHL31 KLHL5 KLRG1 KMO KMT2E KRAS KRT222 KXD1 L1CAM L3MBTL1 L3MBTL3 LACTB LAMA1 LAMA5 LAMB2 LAMC3 LAMTOR3 LANCL2 LARGE2 LARP4 LARP6 LATS2 LCK LDB2 LDLRAD1 LDLRAD2 LETM1 LGALSL LGI2 LGR4 LGTN LHX1 LIAS LIFR LIG1 LIMD2 LIN28A LIN7A LIN7B LINGO3 LINS1 LIPE LIPG LMF1 LMLN LMTK2 LNPEP LNX2 LONRF1 LONRF3 LPCAT3 LPGAT1 LPIN3 LRAT LRG1 LRIT1 LRP1 LRP11 LRP3 LRP4 LRP5 LRP6 LRRC10B LRRC15 LRRC28 LRRC3 LRRC43 LRRC47 LRRC55 LRRC56 LRRC58 LRRC75A LRRC8A LRRC8D LRRC9 LRRD1 LRRK2 LRRN4CL LRSAM1 LSM11 LSM12 LTBP2 LYAR LYPD2 LYPLA2 LYPLAL1 LYSMD1 LYSMD2 LYSMD4 LYVE1 LZTR1 LZTS1 LZTS3 MACO1 MADCAM1 MAEA MAFG MAFK MAG MAGI3 MAGT1 MAN1A1 MANEA MAOB MAP1B MAP1LC3C MAP1S MAP2K2 MAP2K3 MAP3K12 MAP3K19 MAP3K3 MAP3K4 MAP4 MAP4K4 MAP4K5 MAP6 MAP7D1 MAPK12 MAPK1IP1L MAPK3 MAPK7 MAPK8 MAPK8IP2 MAPK8IP3 MAPK9 MAPKAPK3 MAPKBP1 MAPRE1 MAPRE3 MARCHF2 MARCHF8 MARF1 MARVELD2 MAST4 MATCAP1 MB21D2 MBD6 MBLAC1 MBNL3 MBOAT2 MBTD1 MCC MCF2 MCF2L2 MCRS1 MCTP1 ME2 MECP2 MED16 MED19 MED28 MEF2C MEGF6 MEGF9 MEIS1 MEIS3 METAP2 METTL13 METTL14 METTL17 METTL21A METTL22 METTL23 METTL6 METTL8 MEX3A MFAP3L MFGE8 MFN1 MFN2 MGAT3 MGAT5 MIA MICAL1 MICAL2 MID2 MIEF1 MIEF2 MIER2 MINAR1 MINDY2 MITF MKNK2 MKRN3 MLLT6 MMACHC MMD2 MMEL1 MMP15 MMP19 MMP2 MMP23B MMRN2 MMS19 MOB3A MON1A MON1B MORN3 MPND MPP1 MPP7 MPRIP MPST MPV17 MPV17L2 MPZL2 MPZL3 MR1 MRM3 MRPL12 MRPL39 MRPL57 MRPS10 MRPS31 MRTFB MSANTD3 MSI1 MSL2 MSN MTA2 MTAP MTCH2 MTCL1 MTCP1 MTFR1L MTMR11 MTMR2 MTMR8 MTPN MTRF1L MTSS1 MTSS2 MTUS2 MUL1 MVP MX1 MXD1 MYADM MYBL1 MYCBP2 MYD88 MYEF2 MYH11 MYH14 MYH9 MYO1C MYO5A MYO9A MYOCD MYORG MYPOP N4BP2L1 NAA16 NAA60 NAALAD2 NAB1 NAB2 NABP1 NACC1 NADSYN1 NAIF1 NALCN NALF2 NANOG NAT16 NAV1 NAV3 NAXD NCALD NCAM1 NCDN NCEH1 NCOA6 NDE1 NDNF NDRG3 NDUFB4 NDUFS2 NDUFS7 NECAB3 NECAP1 NECTIN2 NEK8 NELFB NENF NES NEURL1B NEUROD2 NEXMIF NF1 NFASC NFIC NGFR NHS NIBAN1 NID1 NINJ2 NIT2 NKG7 NLK NLRP6 NMRAL1 NMT1 NOC3L NOL9 NOM1 NOP14 NOP2 NOS1 NOS2 NOTCH3 NOVA2 NPC2 NPHP4 NPNT NPRL2 NPRL3 NPTX2 NPY2R NQO2 NR2E3 NR2F6 NR3C1 NR4A2 NRBP2 NRG1 NRG2 NRL NRN1 NSD3 NSMCE4A NSMF NT5C3A NT5DC3 NTAN1 NUDCD3 NUDT1 NUDT16 NUDT6 NUFIP1 NUMA1 NUP133 NUP214 NUP37 NUS1 NVL NXF1 NXN NYAP1 OCRL OLFM1 OLFML1 OPRL1 OPRM1 ORMDL2 OS9 OSBPL11 OSBPL2 OSBPL3 OSBPL7 OSBPL8 OSBPL9 OTUD7A OTX2 OXCT1 P2RY11 P4HB P4HTM PABPC4 PABPN1L PACS1 PACS2 PAG1 PAIP2B PAK2 PAK4 PALM2AKAP2 PALMD PANK3 PANK4 PANX1 PAPSS2 PAQR6 PAQR7 PARG PCBP4 PCDH1 PCDH11X PCDH19 PCED1A PCGF3 PCGF6 PCK2 PCMT1 PCNP PCSK1 PCYOX1L PDCD1LG2 PDCD4 PDE1A PDE2A PDE8A PDE8B PDGFB PDHB PDIA3 PDIA4 PDPR PDZK1 PDZRN3 PECR PEDS1 PEPD PER1 PES1 PEX11B PEX16 PEX5L PEX6 PFKM PGAM5 PGAP6 PGLYRP3 PGPEP1 PHC3 PHEX PHF13 PHF6 PHKA1 PHOSPHO1 PHYHIPL PI4K2B PI4KB PIAS1 PIAS3 PICALM PIEZO1 PIF1 PIGB PIGG PIGT PIGU PIGX PIGY PIH1D2 PIK3C2B PIK3IP1 PIK3R3 PIM1 PIM2 PINK1 PITPNC1 PITPNM3 PIWIL2 PKD1 PKM PKN1 PKP2 PKP3 PLAC8 PLCD3 PLCE1 PLCG2 PLCXD1 PLCZ1 PLD1 PLD2 PLEC PLEK PLEKHA1 PLEKHA3 PLEKHA6 PLEKHA8 PLEKHG1 PLEKHG3 PLEKHG4B PLEKHG5 PLEKHH2 PLEKHM2 PLEKHO1 PLK2 PLK3 PLPP2 PLPP3 PLRG1 PLS1 PLSCR1 PLSCR4 PLXNA1 PLXNA2 PLXNA3 PLXNB1 PLXNC1 PMF1 PNPT1 PNRC2 PODNL1 PODXL PODXL2 POFUT4 POLA2 POLE3 POLG POLR1E POLR2B POLR2E POLR3C PON2 PORCN POT1 POU2F1 POU6F1 PPARGC1A PPFIA4 PPFIBP1 PPHLN1 PPIA PPIL6 PPIP5K2 PPM1K PPOX PPP1R12A PPP1R12C PPP1R16B PPP1R26 PPP1R37 PPP1R3F PPP1R9A PPP2R2B PPP2R2D PPP2R5C PPP3CC PPP4R2 PPP4R3B PPP6R1 PPP6R2 PPT2 PRAF2 PRC1 PRCP PRICKLE1 PRICKLE3 PRKAG1 PRKAR1A PRKAR2A PRKCB PRKG2 PROCR PROKR1 PROM2 PRP4K PRPF4 PRPH PRR14L PRRC1 PRRC2B PRRG3 PRRT2 PRRT3 PRSS55 PRSS8 PSAT1 PSD3 PSEN2 PSG9 PSMC4 PSMD1 PSMD7 PSME2 PSME3 PSME4 PSMF1 PSPH PSTK PSTPIP2 PTHLH PTMA PTP4A2 PTPN21 PTPN23 PTPRG PTPRN PTPRS PTPRT PTTG1 PUS10 PXDC1 PXDN PXK PYCR1 PYGB QRICH1 QRSL1 R3HDM4 RAB21 RAB22A RAB27B RAB30 RAB31 RAB32 RAB34 RAB36 RAB3IL1 RAB40C RAB4A RAB4B RAB5A RAB9A RABAC1 RABGAP1L RAD23A RALGAPB RALGPS1 RALY RAMP2 RAP1B RAP1GAP RAP1GAP2 RAPGEF5 RAPGEFL1 RARS1 RASA3 RASD2 RASL11B RASSF5 RAX RBBP5 RBL2 RBM20 RBM3 RBM4B RBM6 RBMS2 RBPJ RBSN RC3H1 RCAN1 RCC1L RCC2 RCN1 RCOR3 RDH14 RDH8 REG4 RELA RELL1 RELN RELT REM1 RERG RERGL RET RFLNA RFLNB RFTN1 RFX1 RFX3 RFX7 RGS1 RGS20 RGS7 RHBDD2 RHOA RHPN1 RICTOR RIMS1 RIMS4 RIOK2 RIPOR1 RMND5B RNASEH2A RND3 RNF103 RNF121 RNF145 RNF157 RNF169 RNF17 RNF185 RNF20 RNF214 RNF216 RNF34 RNF44 RORB RORC RPLP2 RPN1 RPN2 RPP30 RPP40 RPRML RPS24 RPS6KA4 RPS6KB1 RPS6KB2 RPS8 RRAS RRP9 RSPH3 RSRC1 RTN1 RTTN RWDD1 RWDD4 RXRB S100A9 S1PR2 SAAL1 SACK1B SACK1H SAFB SALL3 SAMD14 SAMD4A SAR1B SASS6 SAT2 SAXO1 SAXO4 SAXO6 SBF2 SBNO2 SCAF1 SCAI SCAMP1 SCAMP3 SCAMP4 SCAND3 SCARA3 SCARB1 SCARB2 SCD SCD5 SCG2 SCG3 SCLY SCN1B SCN2B SCN3B SCN4A SCN8A SCPEP1 SCRIB SCUBE1 SDAD1 SDC2 SDC3 SDHB SDHC SEC22C SEC62 SEL1L SELENOI SEMA3B SEMA3G SEMA4B SEMA4C SEMA4D SEMA4G SEMA6B SEMA6C SENP3 SENP6 SEPHS1 SEPHS2 SEPTIN3 SERINC5 SERPINB10 SERPINH1 SESN1 SETD1A SETD3 SETD5 SETD6 SETD7 SEZ6 SEZ6L SEZ6L2 SF3B4 SFMBT2 SFPQ SFRP5 SFT2D2 SFXN3 SGCE SGPP1 SGSH SGTB SH2B2 SH2D5 SH3BP1 SH3BP2 SH3D19 SH3GL3 SH3PXD2A SH3PXD2B SH3RF1 SH3RF2 SH3TC2 SHANK1 SHC2 SHCBP1L SHISA5 SHISA6 SHISA7 SHISAL2A SHKBP1 SHOC2 SHOX SHROOM2 SHROOM3 SIDT1 SIGIRR SIN3B SIPA1 SIRAL1 SKIL SLC11A1 SLC15A4 SLC16A10 SLC16A2 SLC16A3 SLC16A6 SLC1A3 SLC1A5 SLC1A6 SLC20A2 SLC24A2 SLC24A4 SLC25A1 SLC25A22 SLC25A23 SLC25A25 SLC25A28 SLC25A34 SLC25A37 SLC25A42 SLC25A53 SLC25A6 SLC26A11 SLC27A3 SLC28A3 SLC29A3 SLC2A13 SLC30A3 SLC33A1 SLC33A2 SLC35B3 SLC35D1 SLC35E1 SLC35F5 SLC37A2 SLC38A3 SLC38A5 SLC38A6 SLC38A7 SLC38A9 SLC39A14 SLC39A5 SLC39A6 SLC39A7 SLC39A8 SLC44A1 SLC45A3 SLC46A2 SLC49A3 SLC4A1 SLC4A2 SLC4A3 SLC4A4 SLC4A8 SLC5A3 SLC60A1 SLC67A2 SLC6A2 SLC6A8 SLC7A10 SLC7A14 SLC7A3 SLC7A4 SLC7A5 SLC7A6 SLC7A6OS SLC8A1 SLC8A2 SLC9A8 SLCO3A1 SLF2 SLIT1 SLX4 SMAD2 SMARCA4 SMARCAD1 SMARCC2 SMARCD1 SMARCD3 SMC1B SMCHD1 SMG1 SMNDC1 SMPD2 SMTNL1 SMURF1 SNF8 SNPH SNRNP27 SNRPA SNRPC SNX17 SNX4 SNX8 SOAT1 SOCS5 SOCS6 SOD1 SORL1 SOS1 SOWAHD SOX9 SP1 SP6 SP7 SPAG1 SPAG17 SPAG5 SPECC1L SPEG SPG11 SPG7 SPHK1 SPINK2 SPIRE1 SPIRE2 SPMAP2 SPNS2 SPOCK2 SPOCK3 SPPL2A SPPL3 SPR SPRED2 SPSB1 SPTLC3 SRC SRCAP SRCIN1 SRFBP1 SRPK2 SRPRA SRRM3 SRSF12 SRSF3 SRSF7 SRXN1 SSBP2 SSBP4 SSC4D SSH1 SSTR2 ST13 ST14 ST18 ST3GAL1 ST7L ST8SIA5 ST8SIA6 STAM2 STAMBP STARD3NL STARD4 STARD7 STAT6 STC1 STEAP2 STK10 STMN3 STOX2 STRIP1 STRN STUB1 STX12 STX1A STX1B STXBP1 STXBP5 STYX SUGP1 SULT4A1 SUN2 SUOX SUPT16H SUSD6 SUZ12 SVIL SWSAP1 SYAP1 SYDE1 SYDE2 SYN3 SYNGR2 SYNJ1 SYNPO2 SYNPO2L SYNRG SYP SYPL2 SYS1 SYT11 SYT4 SYVN1 SZT2 TACC1 TACO1 TACR3 TADA3 TAF13 TAF6 TAF8 TAFA1 TANC2 TANGO6 TARBP1 TARDBP TASOR TATDN1 TBC1D10B TBC1D10C TBC1D13 TBC1D2 TBC1D20 TBC1D2B TBC1D4 TBC1D8B TBC1D9 TBCEL TBKBP1 TBL1X TBL1XR1 TBX4 TCEA1 TCF12 TCF7 TCHP TCP11 TCP11L1 TCTN1 TDRD12 TEAD1 TECPR1 TEKT5 TENM1 TENT2 TES TET3 TEX15 TEX2 TFAP2D TFCP2 TFCP2L1 TFE3 TFPI2 TGFB1 TGFBR3 TGIF2 TGOLN2 THADA THBS2 THG1L THNSL2 THRB THRSP THSD4 THTPA TIAM1 TIMM17B TIMM22 TIMP3 TIMP4 TIPIN TLCD2 TLCD3A TLCD3B TLE1 TLK1 TLK2 TM2D1 TM4SF19 TM9SF1 TM9SF3 TMA16 TMCC1 TMED5 TMED9 TMEM101 TMEM106B TMEM107 TMEM119 TMEM127 TMEM132C TMEM132E TMEM135 TMEM145 TMEM14A TMEM14C TMEM150C TMEM151B TMEM175 TMEM179 TMEM179B TMEM198 TMEM201 TMEM242 TMEM278 TMEM33 TMEM35A TMEM37 TMEM39A TMEM50B TMEM59L TMEM63C TMEM8B TMEM9 TMEM97 TMEM98 TMEM9B TMLHE TMOD1 TMOD2 TMOD3 TMPRSS13 TMT1A TMTC1 TMX1 TMX4 TNFAIP2 TNFRSF19 TNFRSF1B TNFSF10 TNKS2 TNNI1 TNPO1 TNPO2 TNRC6A TNRC6B TNRC6C TOM1 TOMM40L TOMM70 TOP1 TOR1AIP1 TOR1AIP2 TOR1B TOX TOX3 TP53BP1 TP53I11 TP53INP1 TP53INP2 TPD52L2 TPRA1 TPRKB TPST1 TPST2 TRAF3IP2 TRAIP TRAPPC1 TRAPPC2 TRAPPC6B TRARG1 TREM2 TRIB1 TRIM25 TRIM39 TRIM41 TRIM56 TRIM65 TRIM7 TRIM71 TRIM9 TRIP12 TRMT2A TRPC3 TRPM6 TSC1 TSC2 TSEN54 TSPAN12 TSPAN15 TSPAN2 TSPAN33 TSPAN5 TSPEAR TSPO TSPOAP1 TSR1 TSSK4 TSTD1 TTBK1 TTC3 TTI2 TTLL11 TTPAL TTYH2 TUB TUBA8 TUBB6 TUBD1 TULP1 TXNDC15 TXNL4B TXNRD2 U2AF2 U2SURP UACA UBA3 UBE2M UBE2R2 UBE2S UBE2Z UBL4A UBL7 UBN2 UBOX5 UBR5 UBTF UBXN1 UBXN10 UBXN2A UCK2 UCMA UGGT1 ULK1 ULK2 UNC13A UNC13D UNC5B UNC80 UPB1 UPF1 UROD UROS USE1 USF2 USF3 USP11 USP16 USP2 USP28 USP33 USP34 USP36 USP39 USP44 USP46 UTP23 UVSSA VAMP1 VAMP7 VAT1 VAV2 VAX1 VCP VDAC2 VDR VEGFA VEZT VIT VKORC1L1 VMA21 VPS11 VPS26B VPS26C VPS33A VPS37A VPS37B VPS4B VPS53 VPS72 VSIG4 VSTM4 VSTM5 VWA2 VWA5B2 VWA7 WDFY4 WDR24 WDR26 WDR4 WDR48 WDR76 WDR82 WEE2 WFDC5 WIPI1 WIPI2 WIZ WNK1 WNT7B WTIP WWC1 XPNPEP1 XPO5 XPR1 XRRA1 XYLT1 XYLT2 YES1 YIF1B YIPF2 YIPF5 YJEFN3 YLPM1 YPEL4 YRDC YTHDF1 ZAN ZBBX ZBED1 ZBED4 ZBED6 ZBTB10 ZBTB12 ZBTB16 ZBTB45 ZBTB5 ZC2HC1A ZC3H4 ZC3H7A ZC3H7B ZC3HAV1 ZCCHC14 ZCCHC2 ZDHHC15 ZDHHC17 ZDHHC2 ZDHHC23 ZDHHC5 ZFAND4 ZFAND5 ZFC3H1 ZFP91 ZFTRAF1 ZFYVE27 ZFYVE9 ZHX2 ZHX3 ZIC1 ZIC4 ZIC5 ZKSCAN7 ZMAT2 ZMIZ1 ZMYM1 ZMYM2 ZNF106 ZNF160 ZNF165 ZNF180 ZNF189 ZNF197 ZNF208 ZNF217 ZNF23 ZNF232 ZNF24 ZNF250 ZNF318 ZNF365 ZNF367 ZNF384 ZNF397 ZNF398 ZNF408 ZNF410 ZNF420 ZNF45 ZNF451 ZNF470 ZNF488 ZNF513 ZNF609 ZNF614 ZNF638 ZNF652 ZNF654 ZNF665 ZNF676 ZNF784 ZNF821 ZNF827 ZNF839 ZNF879 ZNF91 ZNF99 ZNFX1 ZP3 ZRANB1 ZSCAN2 ZSCAN20 ZSCAN31 ZSWIM4 ZSWIM5
